Paper: PMC5681546
Gene lists read by software from the paper's tables and supplementary files (Rummagene). Names were converted to human gene symbols, whatever the organism studied; row order is not kept.

Column: 41598_2017_Article_15563.nxml--Gene_name
Caption: Femurs from wild type and MCP-**1**  The mouse-specific primer sequences of various genes used for RT-qPCRβ-actinOPGRANKLMCP-1OSCARTRAPCathepsin KNfatc1Carbonic anhydraseBSPALPLSOSTF4/80Col X
Genes (8): ALPL, CCL2, IBSP, OSCAR, SOST, TNFRSF11B, TNFSF11, TRAP
